Paper: PMC13735360
Gene lists read by software from the paper's tables and supplementary files (Rummagene). Names were converted to human gene symbols, whatever the organism studied; row order is not kept.

Column: jitc-14-11-s001.docx-1-Marker
Genes (5): CD38 ENTPD1 FCGR3B NCAM1 NT5E
